Paper: PMC3460904
Gene lists read by software from the paper's tables and supplementary files (Rummagene). Names were converted to human gene symbols, whatever the organism studied; row order is not kept.

Column: pone.0046270.s001.xlsx-overexpression_data-gene_symbol
Caption: Genes shown to have similar regulation when comparing our gene list with that generated by Batista et al (2007).(XLSX)  Click here for additional data file
Genes (24): APOB, ATF3, CARD8, CDKN3, CEP78, CHN2, DNAJC27, EXOC3L1, FAM43A, FGFR2, FRMD4B, GPR63, IGDCC3, LAMA5, MLN, MPDU1, MYLK3, NR1D1, PSG4, RCVRN, RND1, SCARA5, SELL, TBXA2R

Column: pone.0046270.s001.xlsx-knockdown_data-gene_symbol
Caption: Genes shown to have similar regulation when comparing our gene list with that generated by Batista et al (2007).(XLSX)  Click here for additional data file
Genes (48): ADAMTS18, APOB, ARHGAP33, C2orf80, C9orf72, CADM3, CDKN2A, CHD7, CLCN3, CRACD, DNAJC27, DOK7, DYNC2LI1, EDA, EVA1B, FCGR2C, FOXS1, GEM, HHEX, HR, HSPA6, IL6R, INHBB, IQCH, LST1, LTBP4, MB, MUCL3, MYO15A, NPFFR1, NR4A3, PAQR3, PITX3, PPM1B, RAPGEF5, RDM1, SAT1, SCGB3A1, SESN2, SMAD6, SOD2, STEAP4, TBXA2R, TCEA3, TMOD1, TSPAN2, WDR97, XAGE3
